Paper: PMC8611967
Gene lists read by software from the paper's tables and supplementary files (Rummagene). Names were converted to human gene symbols, whatever the organism studied; row order is not kept.

Column: 12870_2021_3315_MOESM5_ESM.docx-0-Codon
Caption: frequency of 8.77–8.80%, while cysteine (Cys) is the least common, with a frequency of 1.13–1.1**5**  Additional file 5: Table S5. Codon usages of all protein coding genes in 10 assembled chloroplast genomes in subfamily Zingiberoideae
Genes (13): CAT, GAA, GGCT, MPG, PCYT1A, GLS, TGM2, GLYAT, GCA, QPCT, ATM, GCG, GUCY2C
